Paper: PMC9623983
Gene lists read by software from the paper's tables and supplementary files (Rummagene). Names were converted to human gene symbols, whatever the organism studied; row order is not kept.

Column: 40246_2022_Article_427.nxml--Gene
Caption: (6/7), non-verbal language (5/7), and an early diagnostic age (< 4 years, 7/7) (Table **3**)  Clinical phenotypes in carries with the mutations in genes involving the three important pathwaysALG9 PALM2MGAT4APCK2 CACNA1APLEKHA1PSME3ADI1TLE3
Genes (5): ADI1, MGAT4A, PLEKHA1, PSME3, TLE3

Column: 40246_2022_427_MOESM2_ESM.xlsx-all_de_novo_mutation-Gene_refGene
Caption: After validated by Sanger sequencing, we confirmed 8**2**  Additional file 2. Table S2: De novo mutations confirmed in 79 probands and their 2 siblings (Excel file) (dataset1). Table S6: De novo altering genes that involved in protein synthesis, pressure, energy metabolism, development, and amino acid metabolism (Excel file) (dataset2)
Genes (88): ABCA5, ADAD2, ADAM15, ADCY2, ADI1, ADPGK, AKAP12, ALG9, AOX1, ARID5B, AVL9, BIN3, BRCA1, BTBD9, CACNA1A, CDH2, CELSR1, CFH, CHRM3, CLSTN1, CNOT3, CREB5, CTDSPL2, CUX2, EPHA6, FAM234B, GOLGA3, GREB1, H2AX, HEYL, HOMER2, IGSF10, IKZF4, KCNJ13, KIF1A, KIF5C, KRT83, LMO7, LYST, MARK2, MASP1, MAST2, MEGF11, MFAP1, MGAT4A, MMP15, MORC3, MRC2, MRTFA, MTERF1, MYCBP2, NOL6, NOTCH1, PALM2AKAP2, PCK2, PDE3B, PHACTR3, PIERCE1, PIEZO1, PLEKHA1, POU2F2, PRSS57, PSMD9, PSME3, PTPRM, RSAD1, S1PR2, SCRIB, SEC31A, SEC31B, SLC22A25, SOX9, TEX15, TLE3, TMEM231, TMEM8B, TSHZ1, UBR4, VPS8, WDTC1, XPNPEP1, YWHAQ, ZC3H6, ZDBF2, ZNF541, ZNF570, ZNF862, ZYX
